Gene lists read by software from the paper's tables and supplementary files (Rummagene). Names were converted to human gene symbols, whatever the organism studied; row order is not kept.

Genes (14): ABCC10, ABLIM3, CCDC17, KLHDC7B, LMO7, LOXHD1, MPZL2, SLC26A5, SLC4A11, SYNJ2, TBC1D24, TMPRSS3, TMPRSS9, WDR3
Column: pgen.1010584.s008.xlsx-ST8-Unnamed_8
Caption: variants identified by Ivarsdottir et al. [5] that were also present in our dataset (**S8 Table**)  Attempted replication results for novel associations reported by Ivarsdottier et al.[5].(XLSX)  Click here for additional data file

Genes (173): ABHD12, ACTB, ACTG1, ADCY1, ADGRV1, ALMS1, ANKH, ATP6V1B1, BDP1, BSND, CABP2, CACNA1D, CCDC50, CD164, CDC14A, CDH23, CEACAM16, CHD7, CIB2, CLDN14, CLDN9, CLIC5, CLPP, CLRN1, COCH, COL11A1, COL11A2, COL2A1, COL4A3, COL4A4, COL9A1, COL9A2, CRYM, DCDC2, DIABLO, DIAPH1, DIAPH3, DMXL2, DNMT1, DSPP, EDN3, EDNRB, ELMOD3, ENTREP1, EPS8, EPS8L2, ERAL1, ESPN, ESRP1, ESRRB, EYA1, EYA4, FGF3, FGFR1, FGFR2, FGFR3, FOXI1, GAB1, GAS2, GATA3, GIPC3, GJA1, GJB2, GJB3, GJB6, GPSM2, GRAP, GRHL2, GRXCR1, GRXCR2, GSDME, HARS1, HARS2, HGF, HOMER2, HSD17B4, IFNLR1, ILDR1, KARS1, KCNE1, KCNJ10, KCNQ1, KCNQ4, KITLG, LARS2, LHFPL5, LMX1A, LOXHD1, LRTOMT, MAP1B, MARVELD2, MCM2, MET, MITF, MPZL2, MSRB3, MYH14, MYH9, MYO15A, MYO1A, MYO3A, MYO6, MYO7A, NARS2, NHERF1, NLRP3, OPA1, OSBPL2, OTOA, OTOF, OTOG, OTOGL, P2RX2, PAX3, PCDH15, PDE1C, PDZD7, PJVK, PLS1, PMP22, PNPT1, POLR1C, POLR1D, POU4F3, PPIP5K2, PTPRQ, RDX, REST, RIPOR2, ROR1, S1PR2, SALL1, SCD5, SEMA3E, SERPINB6, SIX1, SIX5, SLC12A2, SLC17A8, SLC22A4, SLC26A4, SLC26A5, SLC33A1, SLITRK6, SNAI2, SOX10, SOX2, SPATC1L, SPNS2, STRC, SYNE4, TBC1D24, TBX1, TCOF1, TECTA, TFAP2A, TJP2, TMC1, TMEM132E, TMIE, TMPRSS3, TNC, TPRN, TRIOBP, TRRAP, TSPEAR, TWNK, USH1C, USH1G, USH2A, WBP2, WFS1, WHRN
Column: pgen.1010584.s003.xlsx-ST3-Supplementary_Table_3_List_of_known_HL_genes_counts_cases_and_controls_with_at_least_one_LoF_variant_and_association_of_LoF_burden_with_degree_HL
Caption: Summary statistics for individual gene-phenotype associations are provided in **S3**  List of 173 known congenital hearing loss (HL) genes and their Mendelian inheritance pattern(s).(XLSX)  Click here for additional data file

Genes (347): ABCA1, ABCA13, ABCA3, ABCA4, ABCA7, ABCA8, ABCB4, ABCB5, ABCB6, ABCC1, ABCC11, ABCC12, ABCC2, ABCC3, ABCC6, ABCD4, ACACB, ACAD10, ACAD11, ACADSB, ACTBL2, ADAMTS14, ADAMTS15, ADGRV1, AGA, AGL, AIPL1, ALDH1L1, ALDH3B2, ALPG, AMPD3, AMY2A, ANKRD36, ARL9, ASPM, ATAD3B, ATAD3C, ATM, ATP12A, ATP13A5, ATP1A4, ATP2A3, ATP2C2, ATP7B, B4GALNT1, BCO1, BCO2, BDH2, CACNA1A, CACNA1E, CACNA1H, CACNA1S, CAD, CAPN3, CAPN9, CC2D2A, CC2D2B, CERCAM, CFTR, CHAT, CHD1L, CLCN1, CLCNKB, CLDN20, CLN6, CNGB1, CNGB3, CNTNAP3, COL24A1, COL28A1, COL5A1, COL5A3, COL6A5, COL6A6, CORO7, CORO7-PAM16, COX10, CP, CPS1, CPT2, CTH, CYP4B1, CYP4F2, DDX11, DIAPH1, DMXL2, DNA2, DNAH10, DNAH12, DNAH3, DNAH5, DNAH7, DNAH8, DNAI7, DNMT3A, DPYD, DRC11, DYSF, EFHC1, EPPK1, EPX, ERCC6L2, EXOSC8, F11, F5, FAM8A1, FBN2, FBN3, FBP2, FER1L6, FLNB, FLNC, FOXD4L4, FOXM1, FPGT-TNNI3K, FRMD4B, FUT2, G6PC2, GALR2, GANC, GBA1, GBE1, GCAT, GJB2, GJD3, GLDC, GNPTAB, GOLGA6L10, GPHN, GPRC6A, GRM6, H6PD, HADH, HAL, HGD, HK3, HKDC1, HLA-DRB1, HMCN1, HMCN2, HMMR, HS6ST1, IDUA, IGFN1, IGSF10, IQGAP2, IRF2, ITPR3, KCNG4, KCNH6, KCNJ12, KIF13B, KIF27, KMT2C, KRT15, KRT16, KRT75, KRT86, KYAT3, LAMA1, LAMA2, LAMA5, LDLR, LILRA2, LOXHD1, LRP1, LRP1B, LRP2, LTBP1, LTBP4, MACF1, MALRD1, MAN2B2, MASP2, MC1R, MCCC2, MCPH1, MELTF, MEP1A, MFSD12, MFSD6L, MGAM, MLH1, MMEL1, MSH4, MSH5, MUC12, MYH1, MYH10, MYH11, MYH13, MYH14, MYH2, MYH3, MYH4, MYH6, MYH7B, MYH8, MYO10, MYO15A, MYO18A, MYO18B, MYO1A, MYO1C, MYO5B, MYO5C, MYO7A, MYO7B, MYOF, NDUFA10, NEURL1, NNT, NOTCH3, NOTCH4, NPC1, NPC1L1, NPHP3, NPHP4, NUP153, OBSCN, OCA2, OGDHL, OTOF, PABPC1, PAH, PAPLN, PAPSS2, PCCB, PCDHA1, PCDHA10, PCDHA2, PCDHA3, PCDHA4, PCDHA5, PCDHA6, PCDHA7, PCDHA8, PCDHA9, PCDHGA1, PCDHGA2, PCDHGA3, PCDHGA4, PCDHGA5, PCDHGA6, PCDHGA7, PCDHGA8, PCDHGA9, PCDHGB1, PCDHGB2, PCDHGB3, PCDHGB4, PCDHGB5, PCDHGB6, PDHA2, PDPR, PHKB, PIGN, PKD2L1, PKHD1, PKHD1L1, PKLR, PKP4, PLEC, PLOD3, PMS2, PNPLA7, POLG, POLN, POTEH, PRH1, PRKN, PRKRA, PROS1, PYGL, PYGM, RANBP2, RAPGEF3, RB1, ROR2, RUSF1, RYR1, RYR2, RYR3, SACS, SASH1, SCN10A, SCN4A, SCN5A, SCN9A, SCUBE2, SEC23B, SEC24D, SEMA3D, SKA3, SLC12A1, SLC22A1, SLC25A41, SLC26A11, SLC26A4, SLC26A5, SLC3A1, SLC5A10, SLC5A2, SLC5A4, SLC5A9, SLC7A8, SOX8, SPTA1, STAB2, STARD9, STOX1, SUMF1, SVEP1, SVOPL, SYNJ2, TAP1, TECPR1, TENM2, TENM4, TFAP2E, TFB1M, TG, TGM6, THBS2, TKTL2, TMC3, TMPRSS6, TMPRSS7, TNNI3K, TPTE, TRAP1, TRH, TSC2, TTC28, TTN, TYR, TYRO3, UBE3B, UGT1A8, UNC13B, UNC13C, USH2A, VWF, WDR36, WFS1, ZNF717, ZNG1E
Column: pgen.1010584.s006.xlsx-ST6-Supplementary_Table_6_LoF_burden_association_results_for_373_genes_not_previously_reported_as_HL_genes_with_at_least_25_carriers
Caption: Summary statistics for individual gene-phenotype associations are provided in S3 and **S6**  LoF burden association results for 373 genes not previously reported as HL genes with at least 25 carriers.(XLSX)  Click here for additional data file

Paper: PMC9888707
